Source: Rummagene, which extracts columns of genes from supplementary tables. Genes are given as human symbols even where the study used another organism, and not in the table's order.

Genes (88): ITGB7, SOAT2, GTSF1, HOXC10, ZNF385A, KRT72, PPP1R1A, KRT85, KRT71, ZNF740, FGFR4, MYG1, KRT75, AMHR2, AAAS, TSPAN17, RAB24, NFE2, IGFBP6, PRR7, SLC34A1, DBN1, DDX41, ZNF143, HOXC5, N4BP3, KRT3, HOXC4, COL23A1, KRT79, GRK6, KRT8, WEE1, KRT78, PRR13, TMEM41B, RARG, DENND5A, KRT1, FAM193B, SBF2, PCBP2, ESPL1, UNC5A, B4GALT7, KRT7, ZNF346, HOXC9, HNRNPA1, NSD1, KRT82, EIF4B, PHYKPL, RGS14, HOXC6, CBX5, NPFF, KRT77, F12, KRT74, KRT4, SP1, HOXC13, HOXC12, KRT84, SPRYD3, HOXC11, CALCOCO1, RMND5B, NHP2, SWAP70, SLC61A1, TARBP2, PDE1B, COPZ1, HNRNPAB, HOXC8, NCKAP1L, TNS2, ATP5MC2, KRT73, IPO7, HK3, KRT5, PDLIM7, LMAN2, ITGA5, MAP3K12
Column: MEC-34-e17796-s002.xlsx-ST7_50K_RFMix_genes_2_anc-Unnamed_11

Genes (60): TUBA1B, POU6F1, DAZAP2, NCKAP5L, C1QL4, FAM186B, SMAGP, AQP6, EFHB, CELA1, PP2D1, KRT80, TUBA1C, COX14, FKBP11, LIMA1, SLC4A8, SCN8A, NR4A1, SMARCD1, TMPRSS12, ASIC1, ACVR1B, TFCP2, PRPF40B, ACVRL1, KCNH3, AQP5, ATG101, GALNT6, FMNL3, MCRS1, WNT1, PRKAG1, ATF1, TROAP, AQP2, DRC2, DNAJC22, LETMD1, GPD1, RHEBL1, TMDD1, FAIM2, BIN2, KRT7, KMT2D, DIP2B, SSB, KCNH8, TMBIM6, FAM186A, RND1, RACGAP1, SATB1, RAB5A, KAT2B, CSRNP2, LMBR1L, ANKRD33
Column: MEC-34-e17796-s002.xlsx-ST8_50K_RFMix_genes_3_anc-Unnamed_13

Genes (674): TIMM29, MYO1F, UNC5A, HSD11B1L, RBMS3, ATP13A1, EXT1, ARHGEF18, UBAP2, SLC4A8, PMP2, ACER1, GPRIN1, DPYSL2, FIGNL2, CCL19, MCRS1, GAS2, CCNC, ZNF346, ARRDC2, CALCOCO1, RPP14, F12, TRIM17, FABP9, PAWR, OPRK1, AQP6, DAPP1, DIP2B, SIM1, QNG1, TMPRSS7, MLLT1, PI3, EPYC, ARRDC5, PRPF40B, ZFP91, NFX1, EPOR, PNMA2, RACGAP1, ZSCAN30, TOMM34, ZNF24, EIF4E, TUBA1B, SH2D3A, PRSS38, DNAI1, KRT83, NOP16, ZBTB7A, H1-4, RNF44, NRSN1, ZNF558, EOMES, FAIM2, ZNF740, NWD2, PCMTD1, MAP2K2, FHL5, PGLS, ERG28, GALT, UIMC1, LALBA, SUCLG2, PFDN5, LMOD3, KRT85, DRC2, CHMP5, PPP2R2A, CTXN1, CILP2, ST18, ARL10, TYK2, MAL2, PRKCSH, TGFBR3L, INSL3, H2BC26, FCER2, UBE2N, TRMT10A, KDM4C, CLPP, KANK3, PRR36, RPL10L, SDR16C5, FAM193B, KRT77, TMBIM6, TICAM1, STON2, MINDY1, GTPBP3, CARMIL1, BOC, TCEA1, MYO9B, MT-ND2, PCDH20, ALKAL1, TMF1, NRTN, C6orf62, GTPBP8, ABHD10, RIMS4, DHH, SLC28A3, RAB11B, BTLA, METAP1, FBN3, SLC25A41, PNISR, MRPL34, CHRNA2, C19orf38, STK4, DTWD2, DDX41, SUGP2, APTX, LIMA1, SNAPC2, CNTF, KCNH3, COQ10A, STAP2, NR4A1, S1PR2, BCDIN3D, KLHL26, HOXC12, RAB3A, NPBWR1, EIF4B, CETN3, FAM186A, SLC5A5, RPL10A, PPP1R12A, EBF2, REX1BD, LPAR2, HK3, IQCN, RHEBL1, TP53TG5, TMPRSS12, PIRT, GPLD1, EEA1, RGS14, LUZP2, PRSS16, SLPI, CCER1, EPHX2, TNS2, COPE, PRR13, AGBL3, UBA3, HTATSF1, GRAMD1C, ADRA1A, WFDC5, KRT3, ZNRF4, MAGI1, MPV17L2, XKR4, RAMP2, PRPH, EBI3, KRT71, TAFA4, H1-6, C1QL4, MRTFB, MAST3, GJC2, TDRD3, COMMD10, AMHR2, KIF27, GTF2A1, B4GALT1, COLGALT1, TFCP2, KCNE2, LRG1, CPAMD8, GDF15, PGCKA1, CSRNP2, JUND, TRIM11, ELAVL1, CD70, UHRF1, AQP3, ADH4, FGFR4, PABPC1L, CD200, RMP64, SPATS2, DAZAP2, C3orf52, NSD1, ARGLU1, NCAN, LDLR, UTS2B, ABHD8, UPF1, SAXO5, MAP1S, TIMM44, KANK2, SCN8A, YIPF5, KRT7, ANKRD33, FUT9, ZNF322, ITGB7, ANGPTL8, ANXA2, MRPL4, SEL1L, MVB12A, CCN3, SIRT6, AGAP1, CCL25, WNT1, DENND1C, RBM26, ALDH5A1, ADH5, ARMH2, CCL21, RPS8, MANEA, DCN, MYDGF, GMNN, HIGD1C, IDNK, KXD1, IBA57, YIPF2, FUT7, SUGP1, MRPL42, KCNN1, KGD4, DNAL1, FAM170A, CNTFR, ALKBH7, ARHGAP24, ZNF397, PLIN4, SH3GL1, SLC17A4, SYBU, NUP205, F2RL3, DBN1, GATAD2A, H1-1, DCTN3, PNPLA6, ICAM4, CELA1, NOL6, KEAP1, RARG, BORCS8, LUM, MTPN, KBTBD8, ICAM5, TMED9, NTRK2, SLC61A1, RPRD1A, FOXK2, CREB3L3, CDC37, SHD, AQP5, AAAS, TAFA1, NWD1, ICAM1, SLITRK6, PRR7, H2AC25, ELL, ATP6V1H, SLC17A1, KIF24, TAGLN3, MISO1, BTN2A1, CERS4, ARID3C, KERA, JMJD4, MITF, SOCS2, HNRNPAB, LRRC25, SAFB, FEM1A, PRRT1, SDC4, H1-5, EIF4E1B, AQP2, PRDM13, H1-3, S1PR5, CUBN, NAA50, GDPD1, MAU2, KRT79, KRT72, ELAVL3, RMI1, CCDC179, FTCDNL1, PHLDB2, CCDC194, KCNS1, AZI2, NIBAN3, TROAP, CLTB, CFAP44, COMP, FKBP8, PLVAP, GCSAM, RP1, ZNF653, FMNL3, CDH2, HFE, NUDT2, ISYNA1, RASEF, KCNN2, NDFIP2, SLC25A23, TARBP2, DNMT1, UBAP1, RFX2, NCKAP5L, TMED1, KRT73, GALNT1, FAM180A, STX7, PET100, RGS20, FAF2, BIN2, BPGM, LVRN, SPRYD3, SMARCD1, ADGRE1, MS4A7, UBXN6, PEX11G, ARF3, SPMIP8, MEF2B, PIAS4, BANF2, C4orf17, PLXNC1, DDX23, RMP24, DUS3L, ADH6, RETN, LSM4, USHBP1, NUDT4, MCOLN1, FKBP11, ADH1C, PDLIM7, POU6F1, FAM237A, MAPRE2, ADCY6, DAD1, WNT3A, DCAF12, NUDCD1, RBPJL, PTK2B, PCP2, SIGMAR1, KRT78, CCL27, PFN3, SLC11A2, PBX4, DOCK6, CNN1, GMIP, SIN3B, FCHO1, TDP2, KRT80, PLIN3, TRIM38, TM6SF2, ATG4D, RGL3, ENHO, PKHD1L1, HOMER3, H1-2, HOXC11, ASCC3, POU3F2, GPD1, TMT1A, CAMSAP3, GKAP1, HOXC10, ADAMTS10, ANKRD24, SPMIP11, KRT4, RFXANK, GTF2F1, C3, USF3, H2BC1, ZNF414, KRT74, ANK2, LETMD1, YJU2, TNFSF14, CNOT4, KCNV1, CACNB3, CDHR2, CARM1, AKR1B1, ARL6IP5, SATB2, ASIC1, SAFB2, C6orf118, KRI1, SLC10A7, UNC5D, WNT10B, IL12RB1, CALD1, TNFRSF11B, FANCF, ANO8, TUBA1A, ILF3, PIGT, SLC27A1, QTRT1, MARCHF2, SDHC, OR5B2, NASP, MPND, NSA2, MRS2, PLIN5, KIAA0319, LRRC8E, ODF4, GRK6, C3orf22, ACTL9, H2BC3, HDGFL2, ESPL1, SMARCA4, CRB3, LONP1, IGFBP6, RAB35, CD209, DMAC1, SP1, GABRA2, FRMD4B, TSSK6, GPR63, SWSAP1, STRA8, PRELID1, EBAG9, RAB24, CERS1, TNFSF9, CLVS1, DUSP2, DMXL1, DOK3, NR2F6, JAK3, DNM2, EVI5L, OR5B3, FAM186B, STMN4, USP45, ARL11, XAB2, SIMC1, SMU1, SIRT7, KDM4B, ACP5, SLC25A26, KANSL2, MAP3K12, RFLNB, OCEL1, SLC35A5, RPL23, KRT82, CAPS, TSPAN17, TRIP10, SLC35E1, RANBP3, ANKLE1, SLC44A2, GLYAT, SPATA31F1, CCDC80, HOXC13, DDX49, DNAJA1, ACOT13, LMBR1L, RPS28, GPR108, PDE10A, MRPL15, SIDT1, YWHAB, KRT2, PTPRS, TRIM35, TNFAIP8, ATP5MG, LARP4, OBSCN, DNAJC22, PMP22, CD320, HNRNPM, SNAP47, LPXN, PRR22, PRAM1, ATG3, TSHR, SYT1, MED26, C2orf66, DNAJB14, B3GNT3, RB1CC1, MAP2K7, KRT76, TUBB4A, C4orf54, FAM219A, DCDC2, KRT1, PTPRD, ASPH, LRIG1, SEMA6B, TMEM161A, DLX6, DDN, KRT18, NPFF, SLC13A4, FSD1, UBQLN1, NR2C2AP, SEMA6A, NACA2, KCTD16, ODAD3, FBXL4, WDFY3, EOGT, TMEM167A, PSPN, HAUS8, CRLF1, ARL14EPL, LMAN2, AP1M2, SP7, MYORG, KRT84, B4GALT7, SLITRK1, CDS1, INSR, WDR91, WNT9A, ACVR1B, MTTP, ECSIT, VMAC, SLC17A2, SLC35B4, SMIM8, ACSBG2, SOX17, COQ3, ARMC6, CRTC1, CDKN2D, KIAA1191, UBE2R2, BTN1A1, TAMALIN, CCDC124, KHSRP, ENY2, C1orf35, S100A16, GABRG1, CCNT1, H3-4, BNIP3L, HNRNPK, GALNT6, SSBP4, IFI30, OR10Q1
Column: MEC-34-e17796-s002.xlsx-ST12_WGS_RFMix_genes_2_anc-Unnamed_14

Genes (200): TARBP2, TMF1, RAB35, KANSL2, ZNF740, SLC11A2, PRELID2, FOXK2, POU6F1, CLPTM1L, MS4A7, LRRC14B, TROAP, LMBR1L, AMHR2, GPR151, SUCLG2, NKD2, KRT18, CEP72, SLC35B4, CALCOCO1, PAG1, GALNT6, TUBA1A, DAD1, TERT, MAP3K12, PLAC8L1, FAM186A, RACGAP1, ESPL1, KRT2, TRIP13, TRIM40, CCNT1, STK32A, MTPN, AAAS, TAFA4, PMP2, SLC25A26, SLC6A18, DNAL1, ITGB7, SNX31, LMOD3, ZFP57, CELA1, ASIC1, TMT1A, ADCY6, SPATS2, GABBR1, AQP6, ACVR1B, PRPF40B, MCRS1, MOG, GPD1, TRIM10, KRT84, KRT77, CCDC127, KRT74, OR2I1, EXOC3, MRTFB, CACNB3, FIGNL2, HOXC11, TMBIM6, FAM186B, LETMD1, FAIM2, SH3RF2, MT-ND2, LALBA, EOGT, EXOC4, SMARCD1, TRIM15, S100A16, PDCD6, KRT3, DAZAP2, HOXC10, NR4A1, SPRYD3, RARG, AHRR, KRT4, BCDIN3D, FABP5, ARF3, ABHD14B, KRT79, LIMA1, ARL6IP5, TRIM26, DDX23, RHEBL1, FKBP11, SCN8A, AGBL3, KRT73, ZBTB10, CSRNP2, PPP2R2B, CALD1, KRT72, SP1, OR2H1, BRD9, KRT85, JAKMIP2, KRT82, TMPRSS12, SLC12A7, TAMALIN, AQP2, LARP4, NUP205, KRT78, SLC6A19, SP7, KRT80, PFDN5, ADGRB3, TFCP2, WNT1, WDR91, LPCAT1, NPFF, HNRNPK, SLC6A3, SLC9A3, CNOT4, POU4F3, SPMIP11, IFNLR1, OR4E2, AKR1B1, FAM180A, KRT1, HOXC13, DDN, KRT71, FRMD4B, POLR1H, UBD, SLC61A1, KCTD16, DRC2, ATP5MG, TAFA1, TRIM31, TNS2, SLC13A4, KBTBD8, HIGD1C, KRT83, TUBA1B, PRPH, HOXC12, PMP22, MDFIC2, DPYSL3, AQP5, BIN2, KRT7, RNF39, ODF4, DIP2B, ANKRD33, UBA3, BPGM, TCERG1, SLC4A8, EIF4B, DHH, LARS1, LRIG1, FMNL3, IGFBP6, DNAJC22, C1QL4, PPP1R11, MITF, YIPF5, NCKAP5L, WNT10B, KRT76, STRA8, MAGI1, GRXCR2, FABP9, KCNH3, PRR13, THG1L
Column: MEC-34-e17796-s002.xlsx-ST13_WGS_RFMix_genes_3_anc-Unnamed_14

Paper: PMC12717993
